Paper: PMC9772497 (part 1 of 2)
Gene lists read by software from the paper's tables and supplementary files (Rummagene). Names were converted to human gene symbols, whatever the organism studied; row order is not kept.

Column: JEV2-11-12295-s002.xlsx-Supplementary_Table_2-Unnamed_1
Caption: overnight at 4°C with gentle agitation (for primary and secondary antibody list see Table **S1**)  Supporting Information  Click here for additional data file
Genes (5): CRYAB, GFAP, RLBP1, SNCG, VSX2

Column: JEV2-11-12295-s002.xlsx-Supplementary_Table_4-Supplementary_Table_4_Differentially_expressed_transcripts_in_apical_and_basal_high-risk_versus_low-risk_RPE_EVs_p_value_corrected_0_05
Caption: overnight at 4°C with gentle agitation (for primary and secondary antibody list see Table **S1**)  Supporting Information  Click here for additional data file
Genes (1800): A1BG, AARS1, ABCB5, ABCE1, ABCF2, ABHD10, ABHD4, ABHD5, ABHD8, ABL1, ACAT1, ACBD3, ACBD6, ACTA2, ACTB, ACTL7A, ACTN1, ACTN4, ACTR10, ACTR2, ACTR3, ACTRT1, ADAM9, ADAMTSL5, ADD3, ADH1C, ADH5, ADO, ADPRS, ADSS2, AEBP1, AFF1, AFF4, AFG3L2, AGFG1, AGGF1, AGO1, AGPS, AGTR2, AHCYL2, AHNAK, AHNAK2, AHR, AHSA1, AIDA, AIP, AIRIM, AKAIN1, AKAP11, AKIRIN2, AKR1B1, AKR7A2, ALAD, ALDH1A1, ALDH1B1, ALDH1L2, ALDH9A1, ALKBH5, ALYREF, AMH, ANKIB1, ANKRD13A, ANKRD17, ANKRD40, ANOS1, ANP32A, ANP32B, ANTXR1, ANXA7, AP1S1, AP2B1, AP3S1, APBA1, API5, APOE, APOO, APPBP2, APPL1, ARAP1, ARB2A, ARF3, ARF5, ARF6, ARFGAP3, ARFGEF1, ARGLU1, ARHGAP1, ARHGAP10, ARHGAP35, ARHGEF17, ARHGEF37, ARHGEF38, ARHGEF9, ARID1A, ARL1, ARL13A, ARL14EP, ARL2BP, ARL3, ARL4A, ARL4C, ARL5A, ARL6IP5, ARLN, ARPC1A, ARPC3, ARRDC3, ARRDC4, ARSH, ASAP1, ASB11, ASNSD1, ASPHD1, ASXL2, ATF1, ATF5, ATG12, ATG14, ATL3, ATOH8, ATP1B3, ATP5F1B, ATP5ME, ATP5PO, ATP6V1A, ATP6V1B2, ATP6V1G1, ATXN7L2, ATXN7L3B, AVEN, AWAT1, AZIN1, BAG3, BASP1, BBLN, BCAN, BCAS2, BCL2L2, BDH2, BEND2, BEX1, BGN, BHLHE40, BICD1, BICDL1, BLOC1S4, BMS1, BNIP2, BNIP3L, BOD1L1, BPNT2, BRI3, BRK1, BRS3, BRWD3, BSN, BTBD1, BTBD2, BTG1, C11orf58, C19orf53, C1QBP, C1orf198, C1orf21, C1orf35, C6orf62, C8orf33, C8orf34, C8orf88, C9orf78, CA11, CAB39, CACYBP, CALD1, CALM1, CALM3, CALR, CAMLG, CAND1, CAPN2, CAPN5, CAPN6, CAPN7, CAPZA1, CAPZA2, CARS2, CASC3, CASP8AP2, CAT, CAV2, CAVIN1, CAVIN2, CBR4, CBX1, CBX5, CBX6, CC2D1A, CCDC167, CCDC174, CCDC186, CCDC191, CCDC59, CCDC6, CCDC71L, CCDC85B, CCDC9, CCN1, CCN2, CCND1, CCNDBP1, CCNE2, CCNI, CD2AP, CDC123, CDC14A, CDC26, CDC27, CDC34, CDC37, CDC42BPB, CDC42EP1, CDC42EP3, CDC5L, CDC73, CDH6, CDK17, CDK2AP1, CDK6, CDK9, CDKL5, CDV3, CEBPB, CEBPD, CEBPZ, CEND1, CENPB, CENPC, CENPF, CENPS-CORT, CEP104, CEP350, CERK, CETN2, CFAP20, CFAP47, CFAP97, CFDP1, CFTR, CGNL1, CHCHD2, CHD3, CHD7, CHIC2, CHML, CHMP1B, CHMP2A, CHMP3, CHMP4B, CHP1, CHRDL1, CHST2, CHST3, CHURC1, CIAO1, CIAO2B, CIPC, CIRSR, CISD1, CKAP4, CKB, CLCN5, CLEC6A, CLEC7A, CLIC4, CLIP3, CLOCK, CLPX, CMBL, CMPK1, CNTRL, COA3, COA7, COL1A1, COL3A1, COL9A2, COLGALT2, COMMD1, COMMD2, COMMD8, COPG1, COPRS, COPS2, COPZ2, CORO1C, COX11, COX16, COX20, COX5B, COX6A1, COX7B, COX8A, COXFA4, CPNE3, CPNE8, CRABP1, CRAT, CREB3, CREBL2, CREBRF, CREG1, CRIP2, CRIPT, CROCC, CRPPA, CRTAP, CRY1, CSNK1D, CSNK1G2, CSNK2A2, CSTF2T, CTCF, CTDNEP1, CTDSP1, CTDSP2, CTR9, CTSZ, CTTNBP2NL, CUEDC2, CUL5, CWC15, CWC22, CWF19L2, CXXC4, CXXC5, CYBB, CYC1, CYCS, CYP1B1, CYRIB, CYS1, CYSTM1, CYTIP, CZIB, DAAM1, DAP, DARS1, DBF4, DBX2, DCAF10, DCAF7, DCAF8L1, DCBLD2, DCXR, DDA1, DDB1, DDIT4, DDIT4L, DDR2, DDX17, DDX23, DDX3Y, DDX41, DDX53, DDX6, DEAF1, DEK, DENR, DESI2, DGKK, DGKQ, DHRS3, DHX15, DHX38, DHX40, DHX9, DIAPH2, DIMT1, DIPK2B, DIRAS1, DLST, DMAC1, DMD, DNAJA1, DNAJA2, DNAJB1, DNAJB14, DNAJB4, DNAJB6, DNAJC1, DNAJC13, DNAJC15, DNAJC24, DNAJC5, DNAJC8, DNTTIP2, DPYSL2, DPYSL3, DSP, DST, DTD1, DTYMK, DUS4L, DUSP4, DVL3, DYNC1H1, DYNC1LI1, DYNC1LI2, DYNC2I1, DYNC2I2, DYNLL2, DYNLT3, ECH1, ECHS1, EDC3, EDC4, EEA1, EEF1AKMT2, EEF2, EFCAB14, EFEMP2, EFHC2, EFHD2, EFR3A, EGLN1, EHBP1L1, EHD2, EID1, EID2, EIF1AX, EIF1B, EIF2AK1, EIF2AK4, EIF2S1, EIF2S2, EIF2S3, EIF3A, EIF3F, EIF3G, EIF3I, EIF3J, EIF4A3, EIF4B, EIF4EBP1, EIF4EBP2, EIF4G2, EIF5, EIF5A2, EMC2, EMC7, ENAH, ENO1, ENSA, EP300, EPAS1, EPC2, EPM2AIP1, EPRS1, EPS15, ERCC3, ERCC8, ERH, ERI3, ERICH5, ESCO1, ESF1, ETAA1, EVC, EXOSC6, EXOSC7, EXPH5, EZHIP, EZR, F8, FABP3, FABP5, FADD, FAM107A, FAM110C, FAM114A1, FAM120A, FAM120C, FAM13B, FAM168A, FAM168B, FAM193B, FAM199X, FAM32A, FAM3C, FAM47C, FAM50A, FAM91A1, FAT3, FBL, FBLN2, FBN1, FBRS, FBXL3, FBXO28, FBXO32, FBXW4, FBXW5, FCGBP, FEM1B, FGF13, FHIP2B, FKBP10, FKBP4, FMR1NB, FN3KRP, FNBP4, FNIP2, FNTA, FOSL2, FOXP1, FOXR2, FRA10AC1, FRMPD3, FSCN1, FSTL1, FTH1, FTL, FTSJ3, FUBP3, FUNDC2, FYTTD1, FZR1, GAB2, GABRA3, GABRQ, GADD45GIP1, GAGE10, GALM, GALNS, GALNT1, GALNT10, GALNT11, GALNT13, GALNT16, GAPVD1, GAR1, GAS6, GBP1, GBX1, GCC2, GDE1, GDF11, GDI1, GDI2, GGA2, GHITM, GID8, GINM1, GJA1, GLA, GLDC, GLO1, GLRX5, GLS, GLTP, GLUD1, GMCL1, GNA11, GNA13, GNAI2, GNAQ, GNG10, GNG11, GNG12, GNL2, GNPTG, GOLGA5, GOLPH3, GOLPH3L, GORASP2, GPATCH4, GPR173, GPR180, GPR27, GRPEL1, GSK3B, GSPT1, GSTM3, GSTT1, GTF2A1, GTF2F1, GTF3A, GTF3C6, GTPBP4, GUCY2F, GUK1, GXYLT1, H1-0, H1-10, H1-2, H1-4, H2AC17, H2AC20, H2AC21, H2AC8, H2AJ, H2AZ2, H2BC12, H2BC17, H2BC21, H2BW2, H3-3B, H3-5, H3C7, H4C2, H4C3, H4C5, HABP4, HADHA, HAPSTR1, HAT1, HCFC1, HCFC2, HDAC1, HDGF, HDGFL3, HDHD2, HEBP1, HECA, HECTD1, HEPH, HERC2, HEXIM1, HGS, HIBADH, HIKESHI, HINT1, HINT3, HIPK2, HIRIP3, HLA-B, HLA-DRB1, HLA-DRB5, HLF, HMG20B, HMGB1, HMGB3, HMGN4, HMGN5, HMGXB3, HNRNPA0, HNRNPA1, HNRNPA3, HNRNPH2, HNRNPH3, HNRNPK, HNRNPL, HNRNPUL2, HOOK1, HOOK3, HPF1, HPRT1, HPS3, HSBP1, HSBP1L1, HSD17B12, HSD17B2, HSP90AA1, HSP90B1, HSPA4, HSPA5, HSPA9, HSPB1, HSPB8, HSPD1, HTATSF1, HUWE1, ID3, IDE, IDI1, IDS, IFITM3, IFT57, IFT81, IGFBP2, IGFBP4, IGFBP5, IGFN1, IGIP, IGSF1, IK, IMPACT, IMPDH2, INHBA, INTS12, INTS13, IP6K2, IPO5, IPO7, IQGAP1, IQGAP2, IRF2BP1, IRF2BPL, ISCA1, ISOC1, ITGA3, ITGB1, ITGB8, ITPR3, ITPRIPL2, IVNS1ABP, IWS1, JAK1, JAZF1, JCAD, JMY, JOSD1, JPH2, JUN, JUNB, JUND, KANK2, KANTR, KATNAL1, KATNBL1, KCMF1, KCNJ13, KCNJ18, KCTD10, KCTD12, KCTD3, KDELR1, KDELR2, KDM1B, KHDRBS1, KHSRP, KIAA1143, KIAA1210, KIAA1614, KIF1C, KIF26B, KIF3B, KIF5B, KIF7, KLF5, KLF8, KLHL11, KLHL12, KLHL13, KLHL24, KLHL34, KLHL4, KLHL9, KPNA3, KPNA4, KRABD2, KRCC1, KRI1, KRT7, LAGE3, LAMC1, LANCL3, LAPTM4A, LARP1, LATS2, LDB1, LDLRAP1, LDOC1, LETM1, LGALS1, LGALS3, LHX2, LIX1, LIX1L, LMAN1, LMNB2, LMO4, LMOD1, LOX, LOXL1, LRAT, LRATD2, LRCH1, LRIG3, LRRC18, LRRC40, LRRC47, LRRC53, LRRC58, LRRC59, LRRC8C, LRRCC1, LSM10, LSM14B, LSM3, LTBP2, LTV1, LXN, LYPD1, LYRM2, MAB21L1, MACF1, MAF, MAFA, MAFK, MAGEB10, MAGEF1, MAK16, MAL2, MALSU1, MAN1A2, MAN2B2, MAOB, MAP1B, MAP1LC3B, MAP2K1, MAP3K1, MAP3K15, MAP3K2, MAP3K20, MAP4K5, MAP7D3, MAPK1IP1L, MAPK6, MAPRE1, MARCHF5, MARCKS, MARCKSL1, MARVELD1, MAST3, MBD2, MBTPS1, MCCC2, MDFIC, MDM2, MEA1, MED10, MED13, MEIOSIN, MEIS1, MEIS2, MEPCE, METAP1, MEX3C, MEX3D, MFAP1, MFAP2, MGARP, MGAT4B, MIB1, MICU2, MIMS2, MINDY2, MITD1, MKRN2, MLLT1, MMGT1, MMP14, MNT, MOB1A, MOB1B, MORC3, MPC2, MPHOSPH10, MPHOSPH8, MPLKIP, MRFAP1L1, MRPL13, MRPL15, MRPL16, MRPL17, MRPL18, MRPL20, MRPL32, MRPL40, MRPL41, MRPL44, MRPL50, MRPL51, MRPL57, MRPS10, MRPS14, MRPS15, MRPS26, MRPS30, MRPS31, MRPS5, MRPS6, MRPS9, MSANTD2, MSANTD4, MSI2, MSN, MSRB2, MT-ATP8, MT1X, MTCH2, MTG1, MTPN, MTREX, MXD4, MXRA5, MYH9, MYL12B, MYL9, MYO1E, MYO5B, MYO5C, MYOD1, MYOF, MZT1, MZT2A, NAA40, NACC1, NAF1, NALF2, NANP, NANS, NAP1L5, NARS1, NAT14, NBPF14, NBR1, NCBP2L, NCKAP5L, NCS1, NDFIP1, NDN, NDP, NDUFA1, NDUFA13, NDUFA8, NDUFAF3, NDUFAF4, NDUFAF8, NDUFB7, NDUFS4, NDUFS8, NDUFV3, NEBL, NEK7, NEK9, NEMF, NENF, NET1, NFIA, NFIX, NGRN, NHLRC2, NHSL3, NIBAN1, NIBAN2, NIFK, NIN, NINJ1, NINL, NIPAL3, NIPSNAP3A, NKAP, NKX1-1, NLGN4Y, NLK, NLRP2B, NMI, NOAZFP, NOB1, NOC3L, NOL11, NOL7, NOP53, NOP56, NOP58, NOTCH2NLA, NPEPPS, NPFFR1, NPM3, NPRL3, NR0B1, NR1D1, NR1D2, NR2F1, NR2F2, NRAS, NRK, NSA2, NSMAF, NSMCE1, NT5C3B, NUCKS1, NUCLEOLIN, NUDC, NUDCD3, NUDT14, NUDT21, NUDT3, NUFIP2, NUP62CL, NUPR1, NXF3, OAT, OAZ1, OBI1, OLFM3, OMA1, OPHN1, OPTC, OR13C8, OR4A47, OR4Q2, OR51B5, OR5H1, OR5K3, OR5K4, OR8B8, ORM1, OSBP, OSGIN2, OSR1, OSTF1, OTUD7B, OVCA2, OXCT1, P4HA2, PABPC5, PACS1, PAF1, PAFAH1B1, PAFAH1B2, PAGR1, PAK1IP1, PAK2, PAK3, PALLD, PAN3, PANK3, PAPOLA, PAPSS1, PARP14, PARP4, PARVA, PAWR, PBRM1, PCBD1, PCBP1, PCDH11Y, PCDHB8, PCF11, PCNP, PCNT, PCP4, PCSK1N, PCYT1A, PCYT1B, PDAP1, PDCL, PDCL3, PDE1A, PDE3A, PDIA3, PDIA4, PDK2, PDK3, PDLIM1, PDS5A, PDS5B, PDZRN3, PEBP1, PECR, PEF1, PET117, PFDN2, PFDN4, PFKL, PFN1, PGAM1, PGD, PGK1, PGM1, PGM5, PGPEP1, PHACTR2, PHAX, PHC3, PHEX, PHF10, PHF2, PHF6, PHKA2, PIK3C2A, PIK3R1, PINK1, PJA2, PLAAT3, PLAC1, PLCD3, PLCE1, PLEKHA4, PLEKHF2, PLGRKT, PLPBP, PLPP3, PLPP4, PM20D2, PMM1, PMVK, PNKD, PNMA1, PNMA2, PNMA6F, PNN, PNRC1, PNRC2, POLE4, POLR2G, POLR2I, POLR2J, POLR2L, POLR3K, PPA1, PPDPF, PPFIA1, PPIB, PPID, PPIL4, PPM1G, PPP1R14B, PPP1R15A, PPP1R15B, PPP1R2, PPP1R35, PPP1R37, PPP1R3C, PPP1R9B, PPP2CB, PPP4R2, PPP4R3A, PPP4R3C, PRAMEF9, PRDX3, PRDX5, PRDX6, PRELID3B, PRELP, PRKAR2A, PRKCI, PRKRA, PRKX, PRMT6, PRP4K, PRPF18, PRPF40A, PRPF6, PRRC2B, PSAT1, PSMB1, PSMB10, PSMB2, PSMB4, PSMB7, PSMD14, PSMD2, PSMD3, PSMD7, PSME2, PSME3IP1, PTAR1, PTCHD1, PTCHD4, PTEN, PTGDS, PTP4A2, PTPN11, PTPN12, PTPN14, PTPN23, PTPN4, PURA, PWP1, PWWP3B, PXDC1, PXDNL, PYGB, PYGO1, PYURF, QPRT, QSER1, RAB10, RAB11A, RAB11B, RAB11FIP5, RAB12, RAB13, RAB14, RAB1B, RAB20, RAB21, RAB22A, RAB29, RAB2A, RAB31, RAB32, RAB33A, RAB3IP, RAB5A, RAB8B, RABEP1, RABEP2, RABGAP1, RABGGTA, RABGGTB, RAC1, RAD21, RAD23B, RAI1, RAI14, RALA, RALB, RAN, RANBP2, RANBP9, RAP2A, RAPGEF2, RARS1, RARS2, RASGRF2, RASSF3, RB1, RBBP9, RBM15B, RBM22, RBM25, RBM27, RBM3, RBM34, RBM8A, RBMS1, RBMS2, RBX1, RCBTB1, RCN1, RCOR3, RDH14, REEP3, REEP5, RERE, REXO4, RFK, RFLNB, RFXAP, RGL1, RGP1, RGS10, RGS7BP, RHEB, RHOA, RHOB, RHOBTB3, RHOJ, RHOQ, RHOT2, RIDA, RIN2, RIOK1, RIT1, RLIM, RMDN1, RMND5A, RNASEH1, RNF10, RNF11, RNF115, RNF141, RNF180, RNF187, RNF20, RNF207, RNF31, RO60, ROCK1, ROGDI, RORA, RP1, RPA1, RPA4, RPF2, RPL10, RPL10A, RPL11, RPL12, RPL14, RPL22, RPL36AL, RPL37, RPL39, RPL5, RPL7, RPL7A, RPL7L1, RPN1, RPRD1A, RPRM, RPRML, RPS12, RPS19BP1, RPS23, RPS25, RPS28, RPS4X, RPS4Y1, RPS4Y2, RPS6KA2, RPS6KA3, RPS6KA6, RRAGA, RRAGC, RRAGD, RRAS, RRP1, RRP1B, RRP36, RRS1, RS1, RSF1, RSL1D1, RSL24D1, RSRC2, RTF1, RTL4, RTL6, RTL8A, RTL8B, RTL8C, RUFY1, RUVBL1, S100A11, S100A13, S100A16, SAFB2, SAMD1, SAMD4A, SAMM50, SAP30, SART1, SASH1, SAT2, SAV1, SBDS, SCAF1, SCCPDH, SCX, SDHAF4, SDHB, SEC22A, SEC22B, SEC24A, SEC61B, SEC62, SEC63, SEH1L, SEMA3C, SEPHS2, SEPTIN11, SERBP1, SERINC1, SERINC3, SERPINE1, SERTAD2, SERTM2, SESN3, SET, SETD2, SETD7, SF3A1, SF3A2, SF3A3, SF3B1, SF3B3, SF3B4, SF3B5, SF3B6, SFPQ, SFRP4, SGCB, SGTA, SGTB, SH2D4A, SH3BGRL, SH3BGRL2, SH3PXD2A, SHARPIN, SHC2, SIRT1, SIX3, SKA2, SKI, SKIC3, SKIL, SLAIN2, SLC13A4, SLC16A2, SLC24A5, SLC25A1, SLC25A23, SLC25A32, SLC25A4, SLC25A43, SLC25A5, SLC25A53, SLC2A4RG, SLC30A9, SLC34A2, SLC35B3, SLC38A2, SLC41A2, SLCO1A2, SLFN5, SLITRK2, SLTM, SLU7, SMAD3, SMARCA5, SMARCC1, SMARCE1, SMC3, SMC5, SMCHD1, SMG6, SMIM10, SMIM14, SMIM15, SMNDC1, SMU1, SMURF2, SMYD2, SNAI2, SNAP29, SNAPIN, SND1, SNRNP200, SNRNP25, SNRNP40, SNRPA, SNRPE, SNRPF, SNTA1, SNTB2, SNX18, SNX2, SNX4, SNX8, SOBP, SOCS3, SOCS6, SOD2, SOD3, SOX11, SOX12, SOX4, SPANXN1, SPANXN2, SPARC, SPATA16, SPDL1, SPEN, SPIN1, SPIN2A, SPIN4, SPOPL, SPTSSA, SRBD1, SREK1IP1, SRF, SRM, SRPX2, SRRM2, SRSF1, SRSF3, SRSF4, SRSF6, SRSF8, SRSF9, SS18, SSH1, SSNA1, SSR3, SSR4, SSRP1, SSU72, SSX7, ST13, ST8SIA1, STAC2, STAM, STAM2, STARD7, STAT3, STK17A, STK38, STK38L, STK39, STMP1, STOX2, STT3B, STX4, STXBP3, STXBP5, SUB1, SUCLG1, SUCLG2, SUDS3, SULF1, SUPT16H, SURF6, SUSD6, SVIL, SVIP, SYAP1, SYCE1, SYF2, SYMPK, SYNCRIP, SYNDIG1, SYNJ2BP, SYNM, SYNPO, SYNPO2, TAF10, TAF13, TAF1D, TAF2, TAF3, TAF7, TAF9B, TANC1, TBC1D9, TBCC, TBCEL, TBL1XR1, TBX2, TBX20, TCAF1, TCEA3, TCEANC, TCEANC2, TCP11L1, TCP11L2, TEAD1, TEAD2, TERF2IP, TEX13B, TEX13C, TEX13D, TFB2M, TFDP1, TFPI2, TGDS, TGFB3, TGM2, THAP12, THAP4, THAP5, THAP6, THBS1, TIMM17A, TIMM23, TIMM44, TIMM8A, TIMMDC1, TIMP3, TLCD4, TLE4, TLE5, TLN1, TLR7, TM9SF3, TMA7, TMCC1, TMED10, TMED9, TMEM14A, TMEM160, TMEM167A, TMEM167B, TMEM168, TMEM170B, TMEM183A, TMEM184C, TMEM260, TMEM31, TMEM47, TMEM50A, TMF1, TMOD3, TMSB10, TMSB4Y, TNIK, TNKS2, TNNC1, TNPO1, TNS1, TNS3, TOB2, TOMM20, TOMM22, TOMM34, TOMM70, TOP1, TOX, TPM4, TPMT, TPR, TRAF7, TRAK2, TRAM1, TRIM22, TRIM31, TRIM41, TRIM44, TRIM56, TRIM63, TRIM8, TRIP11, TRO, TRPC5, TRPC5OS, TRPM3, TRUB1, TSC22D1, TSHZ1, TSLIG2, TSNAX, TSPAN12, TSPYL1, TSPYL2, TSPYL4, TSR1, TSR2, TSR3, TSTD2, TTLL12, TUBA1B, TUBB2A, TUBB2B, TUBB4A, TUBB4B, TUBB6, TUBG1, TUBG2, TUFM, TULP3, TULP4, TXN, TXNDC5, TXNL1, U2AF2, UACA, UBALD2, UBE2B, UBE2E3, UBE2G2, UBE2H, UBE2J1, UBE2K, UBE2M, UBE2Q1, UBE2Z, UBL3, UBLCP1, UBQLN1, UBR5, UBTD1, UBTD2, UBXN2B, UBXN4, UBXN7, UFC1, UFM1, UGCG, UGT8, UNC119B, UQCRC1, UQCRFS1, UQCRH, USP12, USP22, USP26, USP34, USP53, USP9X, USP9Y, UTP11, UTP18, UTP3, UTRN, VAMP3, VAMP5, VASH1, VASP, VAT1, VAT1L, VCP, VEGFD, VGLL4, VIM, VMA21, VMP1, VPS18, VPS35, VPS4A, VPS4B, VPS72, VSX2, VTI1B, WASF2, WASHC1, WASL, WBP11, WDFY1, WDR11, WDR26, WDR43, WDR45B, WDR48, WDR82, WFIKKN1, WWC3, WWTR1, XAGE2, XK, XKR8, XPA, XPC, XPNPEP2, XPOT, XRN2, YARS1, YBX1, YIPF6, YKT6, YLPM1, YWHAG, YY1, YY2, ZBTB1, ZBTB4, ZBTB41, ZBTB44, ZBTB47, ZC2HC1A, ZC3H13, ZC3H15, ZC3H7B, ZC3HAV1L, ZCCHC12, ZCCHC13, ZCCHC24, ZDHHC2, ZDHHC9, ZER1, ZFAND5, ZFC3H1, ZFP36, ZFP36L2, ZFP91, ZFPM1, ZFR, ZFTRAF1, ZHX2, ZIC1, ZIC2, ZMAT2, ZMAT3, ZMAT5, ZMYM4, ZNF106, ZNF124, ZNF148, ZNF22, ZNF25, ZNF282, ZNF326, ZNF354A, ZNF354B, ZNF358, ZNF428, ZNF503, ZNF512B, ZNF518B, ZNF614, ZNF622, ZNF654, ZNF667, ZNF672, ZNF680, ZNF703, ZNF726, ZNF853, ZNF880, ZNF91, ZNHIT1, ZRANB1, ZRSR2, ZSCAN18, ZSWIM6, ZSWIM9, ZYX

Column: JEV2-11-12295-s002.xlsx-Supplementary_Table_4-Unnamed_2
Caption: overnight at 4°C with gentle agitation (for primary and secondary antibody list see Table **S1**)  Supporting Information  Click here for additional data file
Genes (1802): A1BG, AARS1, ABCB5, ABCE1, ABCF2-H2BK1, ABHD10, ABHD4, ABHD5, ABHD8, ABL1, ACAT1, ACBD3, ACBD6, ACTA2, ACTB, ACTL7A, ACTN1, ACTN4, ACTR10, ACTR2, ACTR3, ACTRT1, ADAM9, ADAMTSL5, ADD3, ADH1C, ADH5, ADO, ADPRS, ADSS2, AEBP1, AFF1, AFF4, AFG3L2, AGFG1, AGGF1, AGO1, AGPS, AGTR2, AHCYL2, AHNAK, AHNAK2, AHR, AHSA1, AIDA, AIP, AIRIM, AKAIN1, AKAP11, AKIRIN2, AKR1B1, AKR7A2, ALAD, ALDH1A1, ALDH1B1, ALDH1L2, ALDH9A1, ALKBH5, ALYREF, AMH, ANKIB1, ANKRD13A, ANKRD17, ANKRD40, ANOS1, ANP32A, ANP32B, ANTXR1, ANXA7, AP1S1, AP2B1, AP3S1, APBA1, API5, APOE, APOO, APPBP2, APPL1, ARAP1, ARB2A, ARF3, ARF5, ARF6, ARFGAP3, ARFGEF1, ARGLU1, ARHGAP1, ARHGAP10, ARHGAP35, ARHGEF17, ARHGEF37, ARHGEF38, ARHGEF9, ARID1A, ARL1, ARL13A, ARL14EP, ARL2BP, ARL3, ARL4A, ARL4C, ARL5A, ARL6IP5, ARLN, ARPC1A, ARPC3, ARRDC3, ARRDC4, ARSH, ASAP1, ASB11, ASNSD1, ASPHD1, ASXL2, ATF1, ATF5, ATG12, ATG14, ATL3, ATOH8, ATP1B3, ATP5F1B, ATP5ME, ATP5PO, ATP6V1A, ATP6V1B2, ATP6V1G1, ATXN7L2, ATXN7L3B, AVEN, AWAT1, AZIN1, BAG3, BASP1, BBLN, BCAN, BCAS2, BCL2L2, BDH2, BEND2, BEX1, BGN, BHLHE40, BICD1, BICDL1, BLOC1S4, BMS1, BNIP2, BNIP3L, BOD1L1, BPNT2, BRI3, BRK1, BRS3, BRWD3, BSN, BTBD1, BTBD2, BTG1, C11orf58, C19orf53, C1QBP, C1orf198, C1orf21, C1orf35, C6orf62, C8orf33, C8orf34, C8orf88, C9orf78, CA11, CAB39, CACYBP, CALD1, CALM1, CALM3, CALR, CAMLG, CAND1, CAPN2, CAPN5, CAPN6, CAPN7, CAPZA1, CAPZA2, CARS2, CASC3, CASP8AP2, CAT, CAV2, CAVIN1, CAVIN2, CBR4, CBX1, CBX5, CBX6, CC2D1A, CCDC167, CCDC174, CCDC186, CCDC191, CCDC59, CCDC6, CCDC71L, CCDC85B, CCDC9, CCN1, CCN2, CCND1, CCNDBP1, CCNE2, CCNI, CD2AP, CDC123, CDC14A, CDC26, CDC27, CDC34, CDC37, CDC42BPB, CDC42EP1, CDC42EP3, CDC5L, CDC73, CDH6, CDK17, CDK2AP1, CDK6, CDK9, CDKL5, CDR2, CDV3, CEBPB, CEBPD, CEBPZ, CEND1, CENPB, CENPC, CENPF, CENPS-CORT, CEP104, CEP350, CERK, CETN2, CFAP20, CFAP47, CFAP97, CFDP1, CFTR, CGNL1, CHCHD2, CHD3, CHD7, CHIC2, CHML, CHMP1B, CHMP2A, CHMP3, CHMP4B, CHP1, CHRDL1, CHST2, CHST3, CHURC1, CIAO1, CIAO2B, CIPC, CIRSR, CISD1, CKAP4, CKB, CLCN5, CLEC6A, CLEC7A, CLIC4, CLIP3, CLOCK, CLPX, CMBL, CMPK1, CNTRL, COA3, COA7, COL1A1, COL3A1, COL9A2, COLGALT2, COMMD1, COMMD2, COMMD8, COPG1, COPRS, COPS2, COPZ2, CORO1C, COX11, COX16, COX20, COX5B, COX6A1, COX7B, COX8A, COXFA4, CPNE3, CPNE8, CRABP1, CRAT, CREB3, CREBL2, CREBRF, CREG1, CRIP2, CRIPT, CROCC, CRPPA, CRTAP, CRY1, CSNK1D, CSNK1G2, CSNK2A2, CSTF2T, CTCF, CTDNEP1, CTDSP1, CTDSP2, CTR9, CTSZ, CTTNBP2NL, CUEDC2, CUL5, CWC15, CWC22, CWF19L2, CXXC4, CXXC5, CYBB, CYC1, CYCS, CYP1B1, CYRIB, CYS1, CYSTM1, CYTIP, CZIB, DAAM1, DAP, DARS1, DBF4, DBX2, DCAF10, DCAF7, DCAF8L1, DCBLD2, DCXR, DDA1, DDB1, DDIT4, DDIT4L, DDR2, DDX17, DDX23, DDX3Y, DDX41, DDX53, DDX6, DEAF1, DEK, DENR, DESI2, DGKK, DGKQ, DHRS3, DHX15, DHX38, DHX40, DHX9, DIAPH2, DIMT1, DIPK2B, DIRAS1, DLST, DMAC1, DMD, DNAJA1, DNAJA2, DNAJB1, DNAJB14, DNAJB4, DNAJB6, DNAJC1, DNAJC13, DNAJC15, DNAJC24, DNAJC5, DNAJC8, DNTTIP2, DPYSL2, DPYSL3, DSP, DST, DTD1, DTYMK, DUS4L, DUSP4, DVL3, DYNC1H1, DYNC1LI1, DYNC1LI2, DYNC2I1, DYNC2I2, DYNLL2, DYNLT3, ECH1, ECHS1, EDC3, EDC4, EEA1, EEF1AKMT2, EEF2, EFCAB14, EFEMP2, EFHC2, EFHD2, EFR3A, EGLN1, EHBP1L1, EHD2, EID1, EID2, EIF1AX, EIF1B, EIF2AK1, EIF2AK4, EIF2S1, EIF2S2, EIF2S3, EIF3A, EIF3F, EIF3G, EIF3I, EIF3J, EIF4A3, EIF4B, EIF4EBP1, EIF4EBP2, EIF4G2, EIF5, EIF5A2, EMC2, EMC7, ENAH, ENO1, ENSA, EP300, EPAS1, EPC2, EPM2AIP1, EPRS1, EPS15, ERCC3, ERCC8, ERH, ERI3, ERICH5, ESCO1, ESF1, ETAA1, EVC, EXOSC6, EXOSC7, EXPH5, EZHIP, EZR, F8, FABP3, FABP5, FADD, FAM107A, FAM110C, FAM114A1, FAM120A, FAM120C, FAM13B, FAM168A, FAM168B, FAM193B, FAM199X, FAM32A, FAM3C, FAM47C, FAM50A, FAM91A1, FAT3, FBL, FBLN2, FBN1, FBRS, FBXL3, FBXO28, FBXO32, FBXW4, FBXW5, FCGBP, FEM1B, FGF13, FHIP2B, FKBP10, FKBP4, FMR1NB, FN3KRP, FNBP4, FNIP2, FNTA, FOSL2, FOXP1, FOXR2, FRA10AC1, FRMPD3, FSCN1, FSTL1, FTH1, FTL, FTSJ3, FUBP3, FUNDC2, FYTTD1, FZR1, GAB2, GABRA3, GABRQ, GADD45GIP1, GAGE10, GALM, GALNS, GALNT1, GALNT10, GALNT11, GALNT13, GALNT16, GAPVD1, GAR1, GARS1, GAS6, GBP1, GBX1, GCC2, GDE1, GDF11, GDI1, GDI2, GGA2, GHITM, GID8, GINM1, GJA1, GLA, GLDC, GLO1, GLRX5, GLS, GLTP, GLUD1, GMCL1, GNA11, GNA13, GNAI2, GNAQ, GNG10, GNG11, GNG12, GNL2, GNPTG, GOLGA5, GOLPH3, GOLPH3L, GORASP2, GPATCH4, GPR173, GPR180, GPR27, GRPEL1, GSK3B, GSPT1, GSTM3, GTF2A1, GTF2F1, GTF3A, GTF3C6, GTPBP4, GUCY2F, GUK1, GXYLT1, H1-0, H1-10, H1-2, H1-4, H2AC17, H2AC20, H2AC21, H2AC8, H2AJ, H2AZ2, H2BC12, H2BC17, H2BC21, H2BW2, H3-3B, H3-5, H3C7, H4C2, H4C3, H4C5, HABP4, HADHA, HAPSTR1, HAT1, HCFC1, HCFC2, HDAC1, HDGF, HDGFL3, HDHD2, HEBP1, HECA, HECTD1, HEPH, HERC2, HEXIM1, HGS, HIBADH, HIKESHI, HINT1, HINT3, HIPK2, HIRIP3, HLA-DRB5, HLF, HMG20B, HMGB1, HMGB3, HMGN4, HMGN5, HMGXB3, HNRNPA0, HNRNPA1, HNRNPA3, HNRNPH2, HNRNPH3, HNRNPK, HNRNPL, HNRNPUL2, HOOK1, HOOK3, HPF1, HPRT1, HPS3, HSBP1, HSBP1L1, HSD17B12, HSD17B2, HSP90AA1, HSP90B1, HSPA4, HSPA5, HSPA9, HSPB1, HSPB8, HSPD1, HTATSF1, HUWE1, ID3, IDE, IDI1, IDS, IFITM3, IFT57, IFT81, IGFBP2, IGFBP4, IGFBP5, IGFN1, IGIP, IGSF1, IK, IMPACT, IMPDH2, INHBA, INTS12, INTS13, IP6K2, IPO5, IPO7, IQGAP1, IQGAP2, IRF2BP1, IRF2BPL, ISCA1, ISOC1, ITGA3, ITGB1, ITGB8, ITPR3, ITPRIPL2, IVNS1ABP, IWS1, JAK1, JAZF1, JCAD, JMY, JOSD1, JPH2, JUN, JUNB, JUND, KANK2, KANTR, KATNAL1, KATNBL1, KCMF1, KCNJ13, KCNJ18, KCTD10, KCTD12, KCTD3, KDELR1, KDELR2, KDM1B, KHDRBS1, KHSRP, KIAA1143, KIAA1210, KIAA1614, KIF1C, KIF26B, KIF3B, KIF5B, KIF7, KLF5, KLF8, KLHL11, KLHL12, KLHL13, KLHL24, KLHL34, KLHL4, KLHL9, KPNA3, KPNA4, KRABD2, KRCC1, KRI1, KRT7, LAGE3, LAMC1, LANCL3, LAPTM4A, LARP1, LATS2, LDB1, LDLRAP1, LDOC1, LETM1, LGALS1, LGALS3, LHX2, LIX1, LIX1L, LMAN1, LMNB2, LMO4, LMOD1, LOC122526780, LOC122539214, LOC128125822, LOX, LOXL1, LRAT, LRATD2, LRCH1, LRIG3, LRRC18, LRRC40, LRRC47, LRRC53, LRRC58, LRRC59, LRRC8C, LRRCC1, LSM10, LSM14B, LSM3, LTBP2, LTV1, LXN, LYPD1, LYRM2, MAB21L1, MACF1, MAF, MAFA, MAFK, MAGEB10, MAGEF1, MAK16, MAL2, MALSU1, MAN1A2, MAN2B2, MAOB, MAP1B, MAP1LC3B, MAP2K1, MAP3K1, MAP3K15, MAP3K2, MAP3K20, MAP4K5, MAP7D3, MAPK1IP1L, MAPK6, MAPRE1, MARCHF5, MARCKS, MARCKSL1, MARVELD1, MAST3, MBD2, MBTPS1, MCCC2, MDFIC, MDM2, MEA1, MED10, MED13, MEIOSIN, MEIS1, MEIS2, MEPCE, METAP1, MEX3C, MEX3D, MFAP1, MFAP2, MGARP, MGAT4B, MIB1, MICU2, MIMS2, MINDY2, MITD1, MKRN2, MLLT1, MMGT1, MMP14, MNT, MOB1A, MOB1B, MORC3, MPC2, MPHOSPH10, MPHOSPH8, MPLKIP, MRFAP1L1, MRPL13, MRPL15, MRPL16, MRPL17, MRPL18, MRPL20, MRPL32, MRPL40, MRPL41, MRPL44, MRPL50, MRPL51, MRPL57, MRPS10, MRPS14, MRPS15, MRPS26, MRPS30, MRPS31, MRPS5, MRPS6, MRPS9, MSANTD2, MSANTD4, MSI2, MSN, MSRB2, MT1X, MTCH2, MTG1, MTPN, MTREX, MXD4, MXRA5, MYH9, MYL12B, MYL9, MYO1E, MYO5B, MYO5C, MYOD1, MYOF, MZT1, MZT2A, NAA40, NACC1, NAF1, NALF2, NANP, NANS, NAP1L5, NARS1, NAT14, NBPF14, NBR1, NCBP2L, NCKAP5L, NCS1, NDFIP1, NDN, NDP, NDUFA1, NDUFA13, NDUFA8, NDUFAF3, NDUFAF4, NDUFAF8, NDUFB7, NDUFS4, NDUFS8, NDUFV3, NEBL, NEK7, NEK9, NEMF, NENF, NET1, NFIA, NFIX, NGRN, NHLRC2, NHSL3, NIBAN1, NIBAN2, NIFK, NIN, NINJ1, NINL, NIPAL3, NIPSNAP3A, NKAP, NKX1-1, NLGN4Y, NLK, NLRP2B, NMI, NOAZFP, NOB1, NOC3L, NOL11, NOL7, NOP53, NOP56, NOP58, NOTCH2NLA, NOTCH2NLB, NPEPPS, NPFFR1, NPM3, NPRL3, NR0B1, NR1D1, NR1D2, NR2F1, NR2F2, NRAS, NRK, NSA2, NSMAF, NSMCE1, NT5C3B, NUCKS1, NUCLEOLIN, NUDC, NUDCD3, NUDT14, NUDT21, NUDT3, NUFIP2, NUP62CL, NUPR1, NXF3, OAT, OAZ1, OBI1, OLFM3, OMA1, OPHN1, OPTC, OR13C8, OR4A47, OR51B5, OR5H1, OR5K3, OR5K4, OR8B8, ORM1, OSBP, OSGIN2, OSR1, OSTF1, OTUD7B, OVCA2, OXCT1, P4HA2, PABPC5, PACS1, PAF1, PAFAH1B1, PAFAH1B2, PAGR1, PAK1IP1, PAK2, PAK3, PALLD, PAN3, PANK3, PAPOLA, PAPSS1, PARP14, PARP4, PARVA, PAWR, PBRM1, PCBD1, PCBP1, PCDH11Y, PCDHB8, PCF11, PCNP, PCNT, PCP4, PCSK1N, PCYT1A, PCYT1B, PDAP1, PDCL, PDCL3, PDE1A, PDE3A, PDIA3, PDIA4, PDK2, PDK3, PDLIM1, PDS5A, PDS5B, PDZRN3, PEBP1, PECR, PEF1, PET117, PFDN2, PFDN4, PFKL, PFN1, PGAM1, PGD, PGK1, PGM1, PGM5, PGPEP1, PHACTR2, PHAX, PHC3, PHEX, PHF10, PHF2, PHF6, PHKA2, PIK3C2A, PIK3R1, PINK1, PJA2, PLAAT3, PLAC1, PLCD3, PLCE1, PLEKHA4, PLEKHF2, PLGRKT, PLPBP, PLPP3, PLPP4, PM20D2, PMM1, PMVK, PNKD, PNMA1, PNMA2, PNMA6F, PNN, PNRC1, PNRC2, POLE4, POLR2G, POLR2I, POLR2J, POLR2L, POLR3K, PPA1, PPDPF, PPFIA1, PPIB, PPID, PPIL4, PPM1G, PPP1R14B, PPP1R15A, PPP1R15B, PPP1R2, PPP1R35, PPP1R37, PPP1R3C, PPP1R9B, PPP2CB, PPP4R2, PPP4R3A, PPP4R3C, PRAMEF9, PRDX3, PRDX5, PRDX6, PRELID3B, PRELP, PRKAR2A, PRKCI, PRKRA, PRKX, PRMT6, PRP4K, PRPF18, PRPF40A, PRPF6, PSAT1, PSMB1, PSMB10, PSMB2, PSMB4, PSMB7, PSMD14, PSMD2, PSMD3, PSMD7, PSME2, PSME3IP1, PTAR1, PTCHD1, PTCHD4, PTEN, PTGDS, PTP4A2, PTPN11, PTPN12, PTPN14, PTPN23, PTPN4, PURA, PWP1, PWWP3B, PXDC1, PXDNL, PYGB, PYGO1, PYURF, QPRT, QSER1, RAB10, RAB11A, RAB11B, RAB11FIP5, RAB12, RAB13, RAB14, RAB1B, RAB20, RAB21, RAB22A, RAB29, RAB2A, RAB31, RAB32, RAB33A, RAB3IP, RAB5A, RAB8B, RABEP1, RABEP2, RABGAP1, RABGGTA, RABGGTB, RAC1, RAD21, RAD23B, RAI1, RAI14, RALA, RALB, RAN, RANBP2, RANBP9, RAP2A, RAPGEF2, RARS1, RARS2, RASGRF2, RASSF3, RB1, RBBP9, RBM15B, RBM22, RBM25, RBM27, RBM3, RBM34, RBM8A, RBMS1, RBMS2, RBX1, RCBTB1, RCN1, RCOR3, RDH14, REEP3, REEP5, RERE, REXO4, RFK, RFLNB, RFXAP, RGL1, RGP1, RGS10, RGS7BP, RHEB, RHOA, RHOB, RHOBTB3, RHOJ, RHOQ, RHOT2, RIDA, RIN2, RIOK1, RIT1, RLIM, RMDN1, RMND5A, RNASEH1, RNF10, RNF11, RNF115, RNF141, RNF180, RNF187, RNF20, RNF207, RNF31, RO60, ROCK1, ROGDI, RORA, RP1, RPA1, RPA4, RPF2, RPL10, RPL10A, RPL11, RPL12, RPL14, RPL22, RPL36AL, RPL37, RPL39, RPL5, RPL7, RPL7A, RPL7L1, RPN1, RPRD1A, RPRM, RPRML, RPS12, RPS19BP1, RPS23, RPS25, RPS28, RPS4X, RPS4Y1, RPS4Y2, RPS6KA2, RPS6KA3, RPS6KA6, RRAGA, RRAGC, RRAGD, RRAS, RRP1, RRP1B, RRP36, RRS1, RS1, RSF1, RSL1D1, RSL24D1, RSRC2, RTF1, RTL4, RTL6, RTL8A, RTL8B, RTL8C, RUFY1, RUVBL1, S100A11, S100A13, S100A16, SAFB2, SAMD1, SAMD4A, SAMM50, SAP30, SART1, SASH1, SAT2, SAV1, SBDS, SCAF1, SCCPDH, SCX, SDHAF4, SDHB, SEC22A, SEC22B, SEC24A, SEC61B, SEC62, SEC63, SEH1L, SEMA3C, SEPHS2, SEPTIN11, SERBP1, SERINC1, SERINC3, SERPINE1, SERTAD2, SERTM2, SESN3, SET, SETD2, SETD7, SF3A1, SF3A2, SF3A3, SF3B1, SF3B3, SF3B4, SF3B5, SF3B6, SFPQ, SFRP4, SGCB, SGTA, SGTB, SH2D4A, SH3BGRL, SH3BGRL2, SH3PXD2A, SHARPIN, SHC2, SIRT1, SIX3, SKA2, SKI, SKIC3, SKIL, SLAIN2, SLC13A4, SLC16A2, SLC24A5, SLC25A1, SLC25A23, SLC25A32, SLC25A4, SLC25A43, SLC25A5, SLC25A53, SLC2A4RG, SLC30A9, SLC34A2, SLC35B3, SLC38A2, SLC41A2, SLCO1A2, SLFN5, SLITRK2, SLTM, SLU7, SMAD3, SMARCA5, SMARCC1, SMARCE1, SMC3, SMC5, SMCHD1, SMG6, SMIM10, SMIM14, SMIM15, SMNDC1, SMU1, SMURF2, SMYD2, SNAI2, SNAP29, SNAPIN, SND1, SNRNP200, SNRNP25, SNRNP40, SNRPA, SNRPE, SNRPF, SNTA1, SNTB2, SNX18, SNX2, SNX4, SNX8, SOBP, SOCS3, SOCS6, SOD3, SOX11, SOX12, SOX4, SPANXN1, SPANXN2, SPARC, SPATA16, SPDL1, SPEN, SPIN1, SPIN2A, SPIN4, SPOPL, SPTSSA, SRBD1, SREK1IP1, SRF, SRM, SRPX2, SRRM2, SRSF1, SRSF3, SRSF4, SRSF6, SRSF8, SRSF9, SS18, SSH1, SSNA1, SSR3, SSR4, SSRP1, SSU72, SSX7, ST13, ST8SIA1, STAC2, STAM, STAM2, STARD7, STAT3, STK17A, STK38, STK38L, STK39, STMP1, STOX2, STT3B, STX4, STXBP3, STXBP5, SUB1, SUCLG1, SUCLG2, SUDS3, SULF1, SUPT16H, SURF6, SUSD6, SVIL, SVIP, SYAP1, SYCE1, SYF2, SYMPK, SYNCRIP, SYNDIG1, SYNJ2BP, SYNM, SYNPO, SYNPO2, TAF10, TAF13, TAF1D, TAF2, TAF3, TAF7, TAF9B, TANC1, TBC1D9, TBCC, TBCEL, TBL1XR1, TBX2, TBX20, TCAF1, TCEA3, TCEANC, TCEANC2, TCP11L1, TCP11L2, TEAD1, TEAD2, TERF2IP, TEX13B, TEX13C, TEX13D, TFB2M, TFDP1, TFPI2, TGDS, TGFB3, TGM2, THAP12, THAP4, THAP5, THAP6, THBS1, TIMM17A, TIMM23, TIMM44, TIMM8A, TIMMDC1, TIMP3, TLCD4, TLE4, TLE5, TLN1, TLR7, TM9SF3, TMA7, TMCC1, TMED10, TMED9, TMEM14A, TMEM160, TMEM167A, TMEM167B, TMEM168, TMEM170B, TMEM183A, TMEM184C, TMEM260, TMEM31, TMEM47, TMEM50A, TMF1, TMOD3, TMSB10, TMSB4Y, TNIK, TNKS2, TNNC1, TNPO1, TNS1, TNS3, TOB2, TOMM20, TOMM22, TOMM34, TOMM70, TOP1, TOX, TPM4, TPMT, TPR, TRAF7, TRAK2, TRAM1, TRIM22, TRIM31, TRIM41, TRIM44, TRIM56, TRIM63, TRIM8, TRIP11, TRO, TRPC5, TRPC5OS, TRPM3, TRUB1, TSC22D1, TSHZ1, TSLIG2, TSNAX, TSPAN12, TSPYL1, TSPYL2, TSPYL4, TSR1, TSR2, TSR3, TSTD2, TTLL12, TUBA1B, TUBB2A, TUBB2B, TUBB4A, TUBB4B, TUBB6, TUBG1, TUBG2, TUFM, TULP3, TULP4, TXN, TXNDC5, TXNL1, U2AF2, UACA, UBALD2, UBE2B, UBE2E3, UBE2G2, UBE2H, UBE2J1, UBE2K, UBE2M, UBE2Q1, UBE2Z, UBL3, UBLCP1, UBQLN1, UBR5, UBTD1, UBTD2, UBXN2B, UBXN4, UBXN7, UFC1, UFM1, UGCG, UGT8, UNC119B, UQCRC1, UQCRFS1, UQCRH, USP12, USP22, USP26, USP34, USP53, USP9X, USP9Y, UTP11, UTP18, UTP3, UTRN, VAMP3, VAMP5, VASH1, VASP, VAT1, VAT1L, VCP, VEGFD, VGLL4, VIM, VMA21, VMP1, VPS18, VPS35, VPS4A, VPS4B, VPS72, VSX2, VTI1B, WASF2, WASHC1, WASL, WBP11, WDFY1, WDR11, WDR26, WDR43, WDR45B, WDR48, WDR82, WFIKKN1, WWC3, WWTR1, XAGE2, XK, XKR8, XPA, XPC, XPNPEP2, XPOT, XRN2, YARS1, YBX1, YIPF6, YKT6, YLPM1, YWHAG, YY1, YY2, ZBTB1, ZBTB4, ZBTB41, ZBTB44, ZBTB47, ZC2HC1A, ZC3H13, ZC3H15, ZC3H4, ZC3H7B, ZC3HAV1L, ZCCHC12, ZCCHC13, ZCCHC24, ZDHHC2, ZDHHC9, ZER1, ZFAND5, ZFC3H1, ZFP36, ZFP36L2, ZFP91, ZFPM1, ZFR, ZFTRAF1, ZHX2, ZIC1, ZIC2, ZMAT2, ZMAT3, ZMAT5, ZMYM4, ZNF106, ZNF124, ZNF148, ZNF22, ZNF25, ZNF282, ZNF326, ZNF354A, ZNF354B, ZNF358, ZNF428, ZNF503, ZNF512B, ZNF518B, ZNF614, ZNF622, ZNF654, ZNF667, ZNF672, ZNF680, ZNF703, ZNF726, ZNF737, ZNF853, ZNF880, ZNF91, ZNHIT1, ZRANB1, ZRSR2, ZSCAN18, ZSWIM6, ZSWIM9, ZYX, ZZZ3
